Paper: PMC9210669
Source: Rummagene, which extracts columns of genes from supplementary tables. Genes are given as human symbols even where the study used another organism, and not in the table's order.

Column: 13578_2022_Article_833.nxml--Host_gene
Caption: PC. Therefore, we have summarized the biological roles (Table 2) and molecular mechanisms (Table **3**)  Overview of mechanisms and animal studies of circRNAs in pancreatic cancerMetaEGFRIL-6Notch1ADAR1NPSR1BTG2E2F3SERPINA4SLC7A11PAK1JMJD2CRhOAMACC1PRSS3STILMETCD80LAMTOR3KLF5HOXC6SLC4A4PIK3R1HIF-1aGOT1HIF-1a; ADAM10NBNS100PMMP7; COL1A1ANK1; GDNF; PAX6RASSF1
Genes (34): RCBTB2, EIF6, PTK2, BFAR, IARS1, AXIN1, NOL10, SLC4A7, ASH2L, TADA2A, UBAP2, FOXK2, SHPRH, DCUN1D4, NFIB, MBOAT2, DDX42, STIL, RHOT1, DUSP22, ZMYM2, SANBR, POLR3C, NEIL3, C3, ADAM9, ABCC1, RANBP1, PGPEP1, SFMBT1, HIPK3, INPP4B, LDLRAD3, PDE8A

Column: 13578_2022_Article_833.nxml--Vivo_functions
Genes (24): STIL, S100P, KDM4C, PAK1, E2F3, KLF5, MET, HOXC6, GOT1, RASSF1, BTG2, CD80, PRSS3, PIK3R1, ADAR, MACC1, NBN, SLC4A4, SERPINA4, IL6, EGFR, LAMTOR3, SLC7A11, NPSR1
